Paper: PMC12675357
Source: Rummagene, which extracts columns of genes from supplementary tables. Genes are given as human symbols even where the study used another organism, and not in the table's order.

Column: fgene-16-1690468.nxml-TABLE_1-TF_gene
Genes (10): GATA4, GATA6, HNF1A, HNF1B, HNF4A, MAFA, NEUROD1, ONECUT1, PDX1, RFX6
